Gene lists read by software from the paper's tables and supplementary files (Rummagene). Names were converted to human gene symbols, whatever the organism studied; row order is not kept.

Genes (47): EFTUD2, ARID1B, TRAPPC2, SOX5, SCN2A, MECP2, ARHGAP6, SATB2, RAI1, PRAF2, TCF4, SHANK3, CASK, FLNA, SREBF1, CHD7, PRKAG1, CUTA, SYNGAP1, EHMT1, ARID1A, BCOR, HNRNPK, CREBBP, RERE, NIPBL, SETD5, OFD1, PORCN, WDR45, SETBP1, DYRK1A, AUTS2, IRAK1, CHD2, MEF2C, NFIA, MED13L, SUPT16H, ARID2, ANKRD11, SLC2A1, CHD8, ARRDC1, PHF6, ZEB2, FOXP1
Column: 41586_2020_2329_MOESM5_ESM.txt--ensg; 41586_2020_2329_MOESM5_ESM.txt--symbol
Caption: gene set, corresponding to ‘putative’ annotations that lack markers for CDS functionality (Supplementary Table **4**)  This file contains Supplementary Table 4: GENCODE curation results of 128 regions flagged as unexpressed by pext

Genes (54): ARID2, SATB2, SLC2A1, CHD8, GRIN2B, SYNGAP1, KANSL1, PHF6, RERE, CHD7, MEF2C, SETBP1, ZEB2, GATA6, CTNNB1, SOX5, WDR45, CASK, CHD2, EFTUD2, SETD5, STXBP1, OFD1, EHMT1, TCF4, SHANK3, ADNP, FLNA, HNRNPK, NFIA, ARID1A, MED13L, BCOR, MECP2, ZIC2, GATA2, AHDC1, SCN1A, FOXP1, CREBBP, HCCS, ARID1B, RAI1, CHAMP1, ANKRD11, HIVEP2, MBD5, NIPBL, SCN2A, KMT2D, EP300, DYRK1A, CTCF, AUTS2
Column: 41586_2020_2329_MOESM4_ESM.txt--ensg
Caption: low-confidence transcripts, emerging as a major consideration (Fig. 1, Supplementary Fig. 1, Supplementary Tables 1–**3**)  This file contains Supplementary Table 3: Manual curation results of 401 pLoFs in 61 HI developmental disease genes identified in gnomAD

Genes (55): ZEB2, ARID1A, KMT2D, ZIC2, NIPBL, FOXP1, EFTUD2, AHDC1, IKBKG, CREBBP, RERE, CTCF, ADNP, WDR45, CTNNB1, SHANK3, CHAMP1, MEF2C, RAI1, AUTS2, SOX5, OFD1, CHD2, NFIA, SCN1A, DYRK1A, MECP2, SYNGAP1, PHF6, FLNA, ARID2, GRIN2B, CHD8, SATB2, TCF4, HCCS, GATA2, BCOR, MED13L, EP300, CHD7, KANSL1, SETBP1, HIVEP2, SCN2A, ARID1B, ANKRD11, SETD5, MBD5, EHMT1, GATA6, STXBP1, CASK, HNRNPK, SLC2A1
Column: 41586_2020_2329_MOESM4_ESM.txt--symbol

Paper: PMC7334198
